Paper: PMC5290280
Source: Rummagene, which extracts columns of genes from supplementary tables. Genes are given as human symbols even where the study used another organism, and not in the table's order.

Column: ncomms14286-s3.xlsx-Sheet1-Unnamed_1
Caption: Supplementary Data 2Uba1-specific ubiquitination substrates identified by the Orthogonal Ubiquitin Transfer-based screens
Genes (241): AAAS ABCD1 ACSL4 ACTA1 ADGRG4 AHNAK2 ALDH16A1 ALDH9A1 ANKRD42 ANP32A ANP32B ANXA5 APEH APLP2 ARHGAP27 ATP2B1 ATP2B2 ATP2B4 ATP6V0A4 BAG2 BCOR BEX5 C17orf75 C1S CACNA1E CARD14 CARS1 CBL CBX3 CCDC50 CCP110 CD59 CDKN1A CDT1 CEP83 CFL1 CLDN7 CNGB3 CORO7 CPA4 CPD CPNE6 CTIF CTNNBL1 CUX1 DCAF13 DDX39A DDX46 DEK DHFR DLST DMXL2 DNAAF5 DNAH17 DNAJC7 DNHD1 DSN1 ECPAS EIF2S1 EIF4A2 EMILIN2 ERGIC3 EXOSC4 FABP5 FANCG FANCI FBXO2 FLNC FMNL2 FN3KRP GATAD2B GNAS GPHN GRSF1 GSC GTF2I GTF3C4 H1-10 H1-6 H2AC1 H2AC20 H2AC21 H2AZ2 H2BC11 H2BC5 HACD3 HARS1 HCFC1 HDGFL2 HDHD2 HEATR5B HGS HMGB2 IGF2BP2 IGF2BP3 IK INHBC IRS1 ITGB2 ITK KCP KLHL12 LCN1 LMAN1 LTF M6PR MARF1 MDN1 MSN MT3 MTCL2 MUC19 MYBPC3 MYH7B MYL6 MYO19 MYOM1 NCAPD2 NDUFB4 NDUFS1 NIBAN1 NRCAM NSF NUCKS1 NUDT12 NUGGC PAF1 PAM PARP14 PDZRN4 PGAM2 PIAS2 PIK3CG PITRM1 POLR2H POTEJ PPIL4 PPP2R5E PRIM1 PRKCG PRR14L PRTG PSAT1 PSMD13 PSMD8 PTMA PTRH1 PTTG1 RAB7A RAB8B RAC3 RAD21 RAD23A RDH11 RFFL RIC8B RNF40 RPL10A RPL14 RPL21 RPL22 RPL24 RPL26L1 RPL27 RPL32 RPL35 RPL7L1 RPS14 RPS15 RPS17 RPS24 RRM2 RTN4 S100A7 S100A8 SAP30BP SCD SCNN1D SERPINB3 SH3BGRL3 SH3GL1 SIN3A SKP1 SLC1A5 SLC25A31 SLC30A1 SLC44A1 SLC4A7 SLC8A1 SMARCC1 SMARCC2 SMARCE1 SMC1A SMS SNRPD2 SNRPD3 SNX29 SRPRB SRSF1 SSB SSRP1 STAB1 STAMBP STIP1 SUB1 SUMO1 SURF4 SYN2 TACC2 TAGLN2 TCEAL4 TCOF1 TENM3 TM7SF2 TOLLIP TOMM20 TOR1AIP1 TUB UACA UBE2A UBE2E1 UBE2E2 UBE2E3 UBE2K UBE2NL UBE2R2 UBE2S UBXN7 UCHL3 USP13 UTP3 VPS33B VSNL1 WNT2B XPC YBX1 ZMYM2 ZNF236 ZNF296 ZNF471 ZWINT

Column: ncomms14286-s2.xlsx-Sheet1-Unnamed_1
Caption: Supplementary Data 1Uba6-specific ubiquitination substrates identified by the Orthogonal Ubiquitin Transfer-based screens
Genes (421): AARS1 AASS ACADM ACADSB ACADVL ACIN1 ACO2 ACOT9 ACTN4 ACTR1A ACTR2 ACTR3C ADGRL2 AIFM1 ALDH5A1 ANXA1 ANXA6 AP1B1 AP1M1 AP2B1 AP3D1 APC ARL1 ARL6IP4 ARMC6 ARPC3 ARPC4 ASNS ATG9A ATIC ATP5MF-PTCD1 ATP5PB ATP6V1F ATXN10 BAG6 BCAP31 BIRC6 BLOC1S5 BMP2K BUB3 BZW1 CALML5 CAMK2D CAPN1 CAPRIN1 CASK CASP14 CCNL2 CCNT1 CCNT2 CD2AP CDC37 CDC42 CDH17 CDK4 CELF1 CENATAC CENPV CHD1 CIP2A CMPK1 CNDP2 COBLL1 COPB1 COPB2 COPE COPG2 COX5B COX7C CPEB4 CPNE1 CPSF6 CPT1C CRKL CS CSRP1 CSTF2 CTNNB1 CTNND1 CTPS1 CYB5R3 CYRIB DAZAP1 DBR1 DDX19A DDX6 DERL1 DGKH DLD DLG1 DNAJA1 DNAJA2 DNASE1L2 DRG1 DUT DYNC1LI1 DYNLL1 DYNLT1 DYRK1A EDC4 EDF1 EIF2B1 EIF3C EIF3CL EIF3D EIF3E EIF3H EIF3L EIF3M EIF4A3 ELOB ELOC EMC8 ENAH EPHB4 ERC1 ERCC4 ERH ESD ETF1 ETFB EZR FADS2 FAF2 FAM76B FARSB FCHO2 FEN1 FERMT2 FKBP3 FKBP8 FLG FLOT2 FLT3LG FMR1 FNBP1L FOXL2 FUS G6PD GALK1 GALNT2 GART GCN1 GDI1 GFPT1 GGH GK GLDC GMDS GPATCH1 GPD2 GPS1 GRHPR GSR GSTM3 GTPBP1 HDAC2 HDDC3 HELZ HIP1 HLA-C HLCS HMCN1 HMGCS2 HNRNPA0 HNRNPA3 HNRNPH3 HPRT1 HSD17B4 HSPA4 HSPB1 IARS2 IBA57 IDH3A IDH3B IDH3G IL16 IMPA1 IMPDH2 IPO4 IPO9 IQSEC1 IRF2BPL ISYNA1 KHDRBS1 KLB KPNA4 KPNA6 KPRP LAGE3 LAMA2 LARP1 LARS1 LIMD2 LLGL1 LOC102724023 LRRC59 LRWD1 LYAR LYZ MCM7 MCTS1 ME1 MEPCE MGA MGST3 MRE11 MRPL17 MRPS23 MSH2 MSH6 MSMO1 MT-CO2 MTCH2 MYDGF NAA50 NADK2 NAE1 NANS NAP1L3 NARS1 NCAPG NDRG1 NDRG3 NDUFA5 NDUFS2 NDUFV1 NDUFV2 NFS1 NIT2 NKAP NME1 NME3 NT5DC2 NUDT19 NUDT21 NUTF2 NXN OGDH OTUB1 OTULINL P4HB PARN PCMT1 PDE12 PDHB PDIA6 PDLIM1 PDLIM5 PFAS PFKL PFKP PGM1 PGM2 PHF6 PITPNB PLCD4 PLCG1 PLEKHG4B PLXNA1 PM20D2 PMAIP1 PMPCB POLA2 POLDIP3 POLE4 POLR2B PPIG PPM1A PPP1CB PPP1CC PPP2R2A PPP2R2D PPP4R2 PREP PRMT5 PRPF40A PRPSAP2 PSMC5 PSMD14 PSMD3 PSMD6 PTK7 PTPA PVR PYCR2 QTRT2 RAB35 RAB6B RAC1 RAD50 RARS1 RBBP6 RBBP7 RBM22 RBM3 RBM39 RBMX RCC1 RDH12 RECQL RIMOC1 RNPEP RP9 RPL13A RPL30 RPL9 RPN2 RPS12 RPS19 RPS21 RPS26 RPS27L RPS5 RSL1D1 RUVBL1 RUVBL2 S100A11 SAFB2 SAP18 SAR1B SART1 SATB2 SBSN SDF2L1 SEC22B SEC23A SEC23B SEC24C SEC31A SEC62 SEPTIN9 SERPINB12 SETSIP SF1 SF3A3 SF3B1 SF3B2 SF3B4 SF3B5 SF3B6 SGIP1 SHTN1 SKIC8 SLC25A10 SLC25A11 SLC25A13 SLC25A6 SLC30A5 SLC30A7 SLC39A10 SLK SNRNP200 SNRPE SP3 SRM SRRM2 SRSF11 SRSF4 SSR4 STARD9 STIM1 STUB1 STX1B TAB2 TAF15 TAF2 TARS1 TBL3 TGM3 TH THOC5 TIAL1 TIMCC TMA16 TNPO1 TOM1L2 TOMM70 TPR TRIM25 TRMT1 TTLL12 TXLNG TXNDC12 TYMS U2SURP UBA7 UBE2D2 UBE2Z UBL5 UHRF1 UIMC1 UPF1 UQCRC2 UROS USP14 UTP6 VAPA VPS26A VPS35 VTA1 WARS1 WDFY1 WDR12 WDR18 WDR26 WDR36 WDR43 WDR45B WNK2 WWC1 XPNPEP1 XRN2 YARS1 ZNF207 ZNF248 ZNF404 ZNF568 ZNF66 ZNHIT6 ZPR1

Column: ncomms14286-s5.xlsx-Sheet1-Unnamed_1
Caption: Supplementary Data 4Identities of proteins purified from HEK293 cells expressing only HBT-xUB
Genes (238): A2M ACAT1 ACTA2 ACTB ACTBL2 AKR1B1 ALB ALDH7A1 ALDOA ALDOC AMPD2 AMPH ANK2 AP2M1 AP3M2 APEX1 ARF3 ARF4 ARF5 ATP1A1 ATP1A2 ATP1A3 ATP2A2 ATP5F1A ATP5F1B ATP6V0C ATP6V1B2 ATP6V1D C1QBP CA1 CALM2 CAMK2A CAP2 CAPZA1 CAPZA2 CCT2 CCT3 CCT4 CCT6A CCT7 CHMP2A CKB CLTC CNP CNTN1 COL1A1 COL1A2 COL6A2 COX7A2 CPLX1 CPS1 CRYM CTNNA2 DCTN3 DCTPP1 DDAH1 DDB1 DNM1 DNM3 DPYSL2 DPYSL3 DPYSL4 DSP DYNC1H1 EEF1A1 EEF2 EIF3H EIF5A ENO1 ENO2 ENOPH1 EPB41L1 EPB41L3 FASN FHL1 FSCN1 GAP43 GAPDH GDA GFAP GLUD1 GLUL GNAO1 GNB1 GPSM1 GSTP1 GUK1 H1-2 H1-3 H1-4 H1-5 H2AC18 H2AC4 H2AJ H2AX H2AZ1 H2BC15 H3C1 H4C1 HBA1 HBB HBD HINT1 HK1 HNRNPA1 HNRNPC HNRNPH1 HNRNPK HRNR HSP90AA1 HSP90AB1 HSPA12A HSPA1A HSPA5 HSPA8 HSPD1 IGSF8 ILF2 INA KHSRP KPNB1 LGALS1 LRPPRC LRTM3 LSAMP LTBP2 MAOB MAP1B MAP2 MAPRE2 MDH1 MTHFD1 MYH10 MYH9 MYL12A MYO5A NAPB NASP NCAM1 NCAN NEFH NEFL NEFM NFASC NPM1 NTM NUCLEOLIN PACSIN1 PALM PARK7 PC PCBP1 PCBP2 PCBP4 PCCA PCCB PCLAF PDCD6IP PDIA3 PFKM PFN1 PFN2 PGAM1 PGK1 PHB1 PHGDH PKM PLEC PPIA PRDX1 PRDX2 PRDX4 PRDX6 PSMD1 PSMD7 PTBP1 PTBP3 PTGDS QDPR RAB1A RAB3C RAP1GDS1 RHOA RPL29 RPL3 RPL5 RPL8 RPS27A RPS7 RPSA S100B SCRN1 SDHA SERBP1 SLC25A4 SLC8A2 SNCA SNCG SNRPC SPTAN1 SPTBN1 STX1A STXBP1 SUMO3 SV2A SYDE2 SYNJ1 SYP TCHP TKT TMOD2 TNR TPI1 TPPP TRIM28 TUBA1B TUBA1C TUBB TUBB2A TUBB3 TUBB4A TUBB4B TUBB6 UBA52 UBC UCHL1 UQCRC1 VDAC1 VDAC2 VDAC3 VIM WDR37 XPO1 XRCC6 YWHAB YWHAE YWHAG YWHAZ
